Paper: PMC7891934
Source: Rummagene, which extracts columns of genes from supplementary tables. Genes are given as human symbols even where the study used another organism, and not in the table's order.

Column: elife-62273-supp5.xlsx-Cerebellum-9dpi_ORT-based-94_common_elements_in_571-genes-CB_Immune_System_and_252-genes-CB_Nervous_System
Caption: 2009. Common immune-neural as well as exclusively immune or neural DEGs are listed in **Supplementary file 5**  Venn-diagram results for immune and neural DEGs
Genes (93): ADM AIF1 ANXA1 ANXA3 AXL B2M BAK1 BAX BCL11B BCL2L11 BMP4 C1QA C3 C5AR1 CCL2 CCL3 CCR2 CD38 CD3E CIB1 CSF1 CSF1R CTSV CXCL1 CXCL12 CXCR4 CYFIP1 DLL1 DOK2 EDN3 EPHA2 ETS1 ETV6 FCGR2B FKBP1B FLNA FN1 FPR2 GATA3 GFI1 GPR183 GRN HCLS1 HK2 HMGB1 IFNG IL1B IL6 ITGA1 ITGA4 JAK2 KRAS LGALS1 LST1 MAFB MAPK1 MBP MDK MOV10 NAIP NCKAP1L NOTCH2 P2RY12 PRDM1 PTPRR PTX3 RELA RHOG RUNX1 RUNX3 S100A8 S100B SDC4 SEMA4A SEMA4D SHC1 SLC7A11 SOS1 SOX4 STAT3 TCIRG1 TENM1 TGFB1 TGFB2 TGFBR2 TLR2 TLR4 TNF TOX TYROBP VIM WDR1 ZBP1

Column: elife-62273-supp5.xlsx-Cerebellum-9dpi_ORT-based-477_elements_included_exclusively_in_571-genes-CB_Immune_System
Caption: 2009. Common immune-neural as well as exclusively immune or neural DEGs are listed in **Supplementary file 5**  Venn-diagram results for immune and neural DEGs
Genes (475): ACOD1 ADA2 ADAMDEC1 ADGRE1 ADGRE2 AEN AGA AIM2 ALDH3B1 ALPK1 ANXA2 APOBEC3A APOBEC3C APOBEC3G APOBEC3H ARHGAP9 ARL11 ARPC1B ARPC2 ATP6V0A2 B4GALT1 BATF BCL3 BIN2 BIRC3 BLNK BST2 BTK BTLA BTN2A2 BTN3A3 C1QC C1RL C1S C3AR1 CALCOCO2 CANX CASP1 CASP4 CASP8 CAV1 CBFB CCL18 CCL19 CCL23 CCL5 CCL8 CCR1 CCR3 CCR5 CCR7 CD109 CD14 CD164 CD180 CD19 CD2 CD27 CD274 CD28 CD300LF CD300LG CD33 CD36 CD3D CD3G CD4 CD40 CD40LG CD44 CD47 CD48 CD5 CD53 CD58 CD63 CD74 CD84 CD86 CD8B CD93 CDK2 CDKN1A CDKN2B CEACAM8 CGA CH25H CHI3L1 CIITA CKLF CLEC12A CLEC4A CLEC7A CMKLR1 CORO1A COTL1 CR1 CRIP1 CRISPLD2 CSF3R CST3 CST7 CTLA4 CTSA CTSB CTSC CTSD CTSH CTSL CTSW CXCL10 CXCL11 CXCL13 CXCL16 CXCL2 CXCL8 CXCL9 CXCR3 CXCR6 CYBB DAO DDX60 DHX58 DNASE1L1 DOCK11 DOCK2 DOCK8 DTX3L DYSF EDN1 EGR1 EIF2AK2 ELF4 ELMO2 ERAP1 ESCO2 EVI2B F2RL1 FAM20C FAS FASLG FCAR FCER1G FCGR1A FCGRT FCMR FCN1 FGL2 FGR FLI1 FPR1 FPR3 FUCA1 FYB1 GALNT2 GBP1 GBP2 GCH1 GCNT1 GLA GLIPR1 GNS GPR18 GPR65 GPR84 GPSM3 GSDMD GZMA GZMB HAVCR2 HEBP2 HELLS HERC5 HERC6 HHEX HK3 HLA-DOA HLA-DQA1 HLA-E HLF HMOX1 HP HPSE HRH2 HSD3B7 ICAM1 ICAM2 ICAM3 ICOS ICOSLG IDO1 IDO2 IFI16 IFI27 IFI35 IFI44L IFI6 IFIH1 IFIT1 IFIT2 IFIT3 IFIT5 IFITM1 IFITM3 IFNAR2 IKBKE IKZF1 IKZF3 IL10RB IL12RB1 IL15 IL17RA IL18BP IL18RAP IL1R1 IL1R2 IL1RAP IL1RN IL21R IL2RA IL2RG IL4R IL6R IL7 IL7R IRF1 IRF2 IRF3 IRF5 IRF7 IRF8 IRF9 ISG15 ISG20 ITGA5 ITGAL ITGB2 ITGB7 ITK JAK3 JCHAIN JUNB KIF11 KIF2C KIF4A KITLG KLHL6 KLRD1 KLRK1 KYNU LAG3 LAIR1 LAMP1 LAT LAT2 LCN2 LCP1 LCP2 LGALS3 LGMN LGR4 LILRA1 LILRA2 LILRA4 LILRB1 LILRB2 LILRB4 LILRB5 LTB LTBR LY75 LY96 LYZ MAP3K5 MCOLN2 MGST1 MID2 MMP9 MPL MRC1 MS4A1 MSN MSRB1 MT2A MUC15 MVP MX1 MX2 MYD88 MYO1G NAMPT NBN NCF1 NCF2 NFKB2 NFKBIA NLRC5 NMI NOD1 NOD2 NPC2 NRAS NUB1 OAS1 OAS2 OAS3 OASL OLFM4 OLR1 OPTN ORAI1 OSCAR PARP14 PARP9 PDCD1LG2 PECAM1 PI3 PIK3AP1 PIK3CG PLA2G2D PLAC8 PLAU PLCG2 PLEK PLEKHO2 PLSCR1 PMAIP1 PML POU2AF1 PRDX1 PRF1 PRKCB PRKD2 PSMA2 PSMA3 PSMA6 PSMB10 PSMB2 PSMB9 PSMC2 PSME1 PSME2 PSMF1 PTGER4 PTPN22 PTPRC PTPRJ PTPRN2 PYCARD PYHIN1 RAB20 RAB27A RAB32 RAB3B RAP2B RBCK1 RBM47 RELB RGCC RGS1 RHOH RIGI RIPK2 RIPK3 RNASE6 RNASEL RNASET2 RSAD2 RTP4 S100P SAMHD1 SBNO2 SDC1 SDC3 SEC24A SEC24D SEC61A1 SECTM1 SELE SELL SERPINA1 SERPINA3 SERPINB10 SERPINB9 SERPING1 SGPL1 SH2D1A SH2D1B SHFL SIGLEC9 SIRPB1 SIRPG SIT1 SKAP1 SKAP2 SLA2 SLAMF1 SLAMF6 SLAMF7 SLAMF8 SLC11A1 SLC16A3 SLC27A2 SLC2A5 SLC46A2 SLFN11 SLFN13 SMAD3 SMAD6 SNX10 SP100 SPI1 STAT1 STAT2 STAT6 STING1 STOM SYK SYNCRIP TAC1 TAP1 TAP2 TAPBP TAPBPL TBC1D10C TBX21 THBD THBS1 THEMIS2 TICAM1 TICAM2 TIFA TIPE2 TLR1 TLR10 TLR3 TLR6 TLR8 TMBIM1 TMEM106A TMEM63A TNFAIP3 TNFAIP6 TNFRSF10A TNFRSF10B TNFRSF10D TNFRSF13B TNFRSF14 TNFRSF17 TNFSF10 TNFSF13 TNFSF13B TNIP3 TOP2A TRAT1 TREM1 TREML1 TRIL TRIM14 TRIM21 TRIM22 TRIM34 TRIM38 TRIM5 TRIM56 TTC7A TXK UNC93B1 VAMP8 VAV1 VSIG4 WIPF1 XAF1 XCR1 ZC3HAV1

Column: elife-62273-supp5.xlsx-Cerebellum-9dpi_ORT-based-158_elements_included_exclusively_in_252-genes-CB_Nervous_System
Caption: 2009. Common immune-neural as well as exclusively immune or neural DEGs are listed in **Supplementary file 5**  Venn-diagram results for immune and neural DEGs
Genes (158): ABCD1 ADCYAP1 ADGRB3 ADORA2A AGRN AKNA AMIGO2 APC2 APOE ARHGDIA ARL6 ASCL1 ASPA ASPM ATF5 AVIL BACE2 BCL2A1 BEND6 BHLHE40 BMPR1B CASP5 CASZ1 CC2D2A CDH19 CFLAR CLN8 CMA1 CNTN3 CNTN6 CNTNAP2 CPNE9 DHFR DOC2A DOK6 DPYSL3 EFNA5 EGR2 EGR3 ENAH ENG EPHA5 EXT1 EZH2 EZR FAP FARP1 FBXL17 FGF12 FGF2 FOXP2 GABRA2 GABRB1 GFAP GLI1 GNB4 GNRH1 GPM6B GPR157 GPR37L1 GRIK1 HECW2 HGF HHIP HLX ID1 IDH2 IER2 IFT57 IGSF10 INTU ISLR2 KCNA2 KCNAB1 KCNJ10 KIF20B KLHL1 LGI1 LIG1 LPAR1 LRP4 LRP8 LZTS1 MACROD2 MATN2 MCOLN3 MET MMP14 MOBP NAT1 NAV3 NDRG2 NEGR1 NES NINJ1 NOG NPAS4 NRBP2 NRK NRP1 NRP2 NTNG2 OLFM3 OMG PCDH18 PDLIM5 PFN1 PGAP1 PLOD3 PLXDC1 PLXNC1 POSTN PRKCA PRKCH RAB21 RAC2 RBFOX1 RND2 RORB S100A6 SALL4 SCARB2 SCARF1 SEMA3G SEMA5B SEMA6D SH3KBP1 SHC3 SHOX2 SHROOM4 SLC1A2 SLC4A7 SLIT1 SLITRK1 SOX1 SOX5 SPP1 SSR3 SSTR1 ST8SIA4 STAP1 STK24 STRC TACC3 TENM2 TGIF2 TIMP4 TNC TNFRSF12A TNIK TNR TRPC6 TSPO TTLL7 UFL1 UNC13B VIT ZIC4

Column: elife-62273-supp5.xlsx-Spinal_cord-9dpi_ORT-based-179_common_elements_in_826-genes-SpC_Immune_System_and_642-genes-SpC_Nervous_System
Caption: 2009. Common immune-neural as well as exclusively immune or neural DEGs are listed in **Supplementary file 5**  Venn-diagram results for immune and neural DEGs
Genes (179): ADAM10 ADM AIF1 ALCAM ANXA1 APP ARF1 ARHGEF7 ARSA ARSB AXL B2M BAK1 BAX BCL10 BCL2L11 BCL6 BCR BECN1 BRAF BSG C1QA C5AR1 CALR CASP3 CCL2 CCL3 CCR2 CD38 CDC50A CDK6 CEP290 CHD7 CIB1 CITED2 CLCF1 CLP1 CSF1 CSF1R CSK CTSV CX3CL1 CXCL1 CXCL12 CYFIP2 DAB2IP DHX36 DLC1 DLL1 DNM2 DOCK10 DOK2 EDN3 EDNRB EFNB1 EIF2AK4 EIF2B3 EML1 EOMES EPHA2 ETS1 ETV6 FBXO38 FCGR2B FGFR2 FLNA FN1 FPR2 FZD3 G6PD GATA2 GATA3 GFI1 GPR183 GRN HCLS1 HDAC9 HES1 HIPK2 HMGB1 HOXB3 HSP90AA1 HSP90AB1 ID2 IFNG IFNGR1 IL1B IL6 ITGA1 ITGA3 ITGA4 ITGA6 JUN KIF2A KIF5B KLF4 KRAS LEPR LIF LMO4 LRRC7 LST1 LTA LYN MAFB MAPK1 MDK MED1 MOV10 NAIP NCAM1 NCSTN NEDD4 NOTCH2 P2RX4 P2RY12 PAFAH1B1 PAK2 PBX1 PIK3R1 PRDM1 PRKACB PRKD1 PRKDC PSEN1 PTK2 PTK2B PTN PTPN11 PTPRZ1 PTX3 PURA RAB35 RACGAP1 RARA REG1A RELA RPS6KA3 RPS6KA5 RTN4 RUNX1 RUNX3 S100A8 S100A9 SEC24B SEMA4A SEMA4D SFRP1 SHC1 SKIL SLC11A2 SLC7A11 SNAP25 SOX6 SRF STAT3 STK4 TCF12 TCIRG1 TENM1 TGFB1 TGFBR1 TLR2 TLR4 TNF TP53 TREM2 TYROBP VCAM1 VIM WDR1 WNK1 WNT10B XBP1 XRCC5 XRCC6 ZBP1 ZBTB16 ZC3H12A

Column: elife-62273-supp5.xlsx-Spinal_cord-9dpi_ORT-based-647_elements_included_exclusively_in_826-genes-SpC_Immune_System
Caption: 2009. Common immune-neural as well as exclusively immune or neural DEGs are listed in **Supplementary file 5**  Venn-diagram results for immune and neural DEGs
Genes (645): ACOD1 ADA ADA2 ADAMDEC1 ADGRE1 ADGRF5 AEN AGA AGL AGPAT2 AGPAT5 AIM2 AIMP1 ALDH3B1 ALPK1 ANKHD1 ANKRD17 ANLN ANPEP APBB1IP APEH APOBEC3A APOBEC3C APOBEC3F APOBEC3G APOBEC3H ARID4A ARL11 ARMC8 ARPC1B ARPC2 ATG7 ATP11B ATP6V0A2 ATP6V1D ATP8A1 ATP8B4 B4GALT1 BATF BCL3 BIN2 BIRC3 BNIP3L BRI3 BST2 BTK BTLA BTN1A1 BTN2A2 BTN3A3 BTNL3 BTNL9 C1QC C1RL C1S C2 C3AR1 C5 CAB39 CALCA CAMP CAND1 CANT1 CARD9 CASP1 CASP4 CBFB CCL18 CCL19 CCL20 CCL23 CCL5 CCL8 CCN4 CCND3 CCR1 CCR5 CCR7 CD14 CD164 CD2 CD248 CD27 CD274 CD276 CD300C CD300LF CD33 CD36 CD3D CD3G CD4 CD40 CD40LG CD44 CD46 CD47 CD48 CD5 CD53 CD58 CD6 CD63 CD70 CD74 CD80 CD84 CD86 CD93 CDC42EP2 CDC42EP4 CDH26 CDK13 CDK2 CDK4 CDKN1A CEACAM1 CEACAM6 CEACAM8 CEBPD CFB CGA CH25H CHI3L1 CIITA CKLF CLEC4A CLEC4E CLEC7A CLTC CMKLR1 CMTM7 CNPY3 COL1A1 CORO1A COTL1 CPPED1 CRIP1 CSF3R CST3 CST7 CTLA4 CTSA CTSB CTSC CTSH CTSL CTSW CUL4A CXADR CXCL10 CXCL11 CXCL13 CXCL17 CXCL2 CXCL8 CXCL9 CXCR3 CYBB CYSTM1 DAO DCLRE1C DCTN4 DDX60 DEFB1 DHRS7B DHX58 DHX9 DLG1 DNAI4 DNAJC3 DNASE1L1 DPP8 DSN1 DTX3L DYNC1I1 DYNC1LI2 DYRK3 EDN1 EGR1 EIF2AK2 ELF4 ELMOD2 ENDOU ENPP2 EPPIN ERAP1 ERCC1 ESAM EXOSC3 F11R FAM20C FAS FASLG FBXO9 FCAR FCER1G FCGR1A FCGR2A FCGRT FCMR FCN1 FER FGL2 FGR FLT1 FLT3 FLT3LG FLVCR1 FNIP1 FOXP1 FPR1 FPR3 FYB1 GALNT2 GBP1 GBP2 GCA GCH1 GCNT1 GEM GLA GLG1 GPAM GPLD1 GPR65 GPR84 GPSM3 GSDMD GUSB GZMA GZMB H2BC11 HAMP HAVCR2 HEBP2 HERC5 HERC6 HHEX HK3 HLA-DOA HLA-DQA1 HLA-E HMOX1 HP HPSE HSD3B7 HSP90B1 HSPA8 HSPA9 HUWE1 ICAM1 ICAM2 ICAM3 ICOS ICOSLG IDO1 IDO2 IFI16 IFI27 IFI35 IFI44L IFIH1 IFIT1 IFIT2 IFIT3 IFIT5 IFITM1 IFITM3 IFNA10 IFNA2 IFNA8 IFNAR2 IFNB1 IFNGR2 IFNLR1 IFNW1 IGBP1 IGF1R IKBKB IKBKE IKBKG IKZF1 IKZF3 IL10 IL10RB IL12A IL15 IL17RA IL18BP IL18RAP IL1R2 IL1RAP IL1RN IL21R IL2RA IL2RG IL4R IL6R IL7 IL7R IPO7 IRAG2 IRAK1 IRAK1BP1 IRAK2 IRF1 IRF2 IRF2BP2 IRF3 IRF5 IRF6 IRF7 IRF8 IRF9 ISG15 ISG20 ITCH ITFG2 ITGA5 ITGAL ITGAV ITGB2 ITGB7 ITK JAK1 JAK3 JAM2 JCHAIN JUNB JUP KAT6A KIF18A KIF2C KIF3B KIFAP3 KITLG KLC1 KLF1 KLHL6 KLRD1 KLRG1 KLRK1 KPNB1 KRT1 KYNU LAG3 LAIR1 LAMP1 LAMTOR3 LAT LAT2 LCK LCN2 LCP1 LCP2 LGALS3 LGMN LILRA1 LILRA2 LILRA3 LILRB1 LILRB2 LILRB4 LRRC17 LTB LTBR LY96 LYZ M6PR MAP2K6 MAP3K5 MAP3K7 MAP3K8 MAPKAPK2 MAPKAPK3 MARCO MECOM MELK MGAM MGST1 MICB MID2 MITF MMP25 MMP9 MSH3 MSH6 MSRB1 MVP MX1 MX2 MYD88 MYO1C MYO1G NBEAL2 NCBP3 NCF1 NCF2 NEU1 NFAM1 NFATC2 NFIL3 NFKB1 NFKB2 NFKBIA NHLRC3 NLRC5 NMI NOD1 NOD2 OAS1 OAS2 OAS3 OASL OLR1 ORAI1 OSBPL1A OSM OTULIN PARP14 PARP9 PDCD1LG2 PDGFB PDXK PGM3 PI3 PIK3AP1 PIK3C3 PJA2 PKNOX1 PLA2G2D PLAC8 PLAU PLEK PLEKHA1 PLEKHO2 PLSCR1 PMAIP1 PML POLR3B POLR3D POLR3G POLR3K POPDC1 POU2AF1 POU2F2 PPIL2 PRF1 PRKD2 PRKRA PRRC2C PSMA2 PSMA6 PSMB10 PSMB2 PSMB9 PSMC2 PSMD1 PSMD6 PSMD9 PSME1 PSME2 PSMF1 PTGER4 PTPN22 PTPN6 PTPRB PTPRC PTPRJ PYCARD PYGO1 PYHIN1 QSOX1 RAB12 RAB20 RAB27A RAB31 RAB32 RAB9B RBCK1 RBM47 RC3H2 REG1B RELB RETN RFTN1 RGS1 RHOH RIGI RIPK3 RNASE2 RNASE6 RNASEL RNASET2 RNF125 RNF135 RPS6KB1 RRAS RSAD2 RTP4 RXRA S100P SAMHD1 SART3 SBNO2 SDC1 SDC3 SEC13 SEC14L1 SEC24D SEC61A1 SECTM1 SELE SELL SERPINA1 SERPINA3 SERPINB10 SERPING1 SFXN1 SGPL1 SH2B2 SH2D1A SHFL SHMT2 SIGLEC9 SIRPA SIRPB1 SIRPG SIT1 SIVA1 SLA2 SLAMF1 SLAMF7 SLAMF8 SLC11A1 SLC12A2 SLC15A4 SLC16A3 SLC16A8 SLC2A5 SLC39A3 SLC7A9 SLCO1B1 SLFN11 SLFN13 SLPI SMAD3 SMAD5 SMAD6 SNAP29 SP100 SPI1 SQSTM1 SRPK2 STAT1 STAT2 STAT5B STAT6 STING1 STK10 STOM STON2 STXBP2 STXBP4 SURF4 SWAP70 SYK TAB2 TAB3 TAP1 TAP2 TAPBP TAPBPL TBC1D10C TBX21 TET2 TFRC THBD THBS1 THEMIS2 TICAM1 TICAM2 TIFA TIPE2 TLR10 TLR3 TLR7 TLR8 TLR9 TMBIM1 TMEM106A TMEM179B TMEM63A TNFAIP3 TNFAIP6 TNFRSF10A TNFRSF10B TNFRSF13B TNFRSF14 TNFRSF17 TNFSF10 TNFSF12 TNFSF13 TNFSF13B TNFSF15 TNFSF8 TOLLIP TOP2A TRAF2 TRAT1 TREM1 TREML1 TRIM14 TRIM21 TRIM22 TRIM23 TRIM26 TRIM27 TRIM29 TRIM34 TRIM38 TRIM4 TRIM5 TRIM59 TSPAN14 TUBB UBR4 UNC13D UNC93B1 USP14 VAMP8 VAV1 VPREB3 VSIG4 WIPF1 XAF1 XCR1 XG YES1 ZBTB1 ZBTB7B ZC3HAV1 ZMYND11 ZNF160

Column: elife-62273-supp5.xlsx-Spinal_cord-9dpi_ORT-based-463_elements_included_exclusively_in_642-genes-SpC_Nervous_System
Caption: 2009. Common immune-neural as well as exclusively immune or neural DEGs are listed in **Supplementary file 5**  Venn-diagram results for immune and neural DEGs
Genes (463): ABCD1 ABI2 ABL2 ACAT1 ACER3 ADAM22 ADAM23 ADCY1 ADGRB3 ADNP ADORA2A AFG2A AGTPBP1 AHI1 AK4 AKNA AKT2 ALDH1A2 ALDH3A2 AMIGO2 ANK2 ANK3 APBB2 APOE ARFGEF1 ARHGAP4 ARHGDIA ARHGEF10 ARL6 ASCL1 ASCL2 ASPA ATF5 ATL1 ATP1A2 ATP2B1 ATP2B2 ATP2B4 ATP8A2 ATRN ATRX B3GNT5 BACE2 BAG3 BBS4 BCAS1 BCL11A BCL2A1 BDNF BEND6 BLOC1S4 BLOC1S6 BMP2 BMPR1B BMPR2 BOC BPTF BRINP3 BTG2 C1QL1 CAMSAP1 CAPRIN1 CAPRIN2 CASP5 CC2D2A CCDC88A CDH2 CDK1 CDKL5 CEP68 CFLAR CHRDL1 CHRM3 CIT CLASP2 CLMN CLN8 CMA1 CNP CNTN1 CNTN6 CNTNAP1 COL3A1 COL4A1 COX17 CPEB3 CPLANE1 CRB1 CREB1 CRH CRIM1 CSNK1D CTNNA1 CTNNA2 CTTNBP2 DAB1 DCC DCDC2 DCX DHFR DIXDC1 DKK1 DNAH5 DNM1L DNM3 DOK1 DPYSL4 ECT2 EFHC1 EFHD1 EGFR EGR2 EGR3 EHD1 ELL3 EMB ENAH ENG EPB41L3 EPHA1 EPHA4 EPHB2 ERBB3 ERBB4 ERCC6 ESS2 ETV1 ETV5 EXT1 EYA1 EZH2 EZR FAIM FAP FARP1 FBXO45 FBXO7 FES FEZ2 FGF12 FGF13 FGF14 FGF2 FGF9 FKBP4 FKTN FLRT2 FLRT3 FOS FOXC1 FRY FRYL FUT9 FZD1 FZD2 GAB1 GABRA5 GABRB1 GABRB3 GALC GFAP GFRA1 GFRA3 GIGYF2 GLI1 GLUD1 GPRASP3 GRB10 GRIN2B GRIN3A GRIP1 GSK3B HAPLN1 HAPLN3 HEBP1 HECW1 HECW2 HERC1 HHIP HLX HMGCS1 ID1 IER2 IFT172 IFT54 IFT57 IFT88 IGSF10 IL1RAPL1 IL6ST IMMP2L INPP5F INTU ITGA8 JADE2 KALRN KANK1 KCNA1 KCNA2 KCNJ10 KDM4C KDM6A KIAA0319 KIDINS220 KIF27 KIF5C KLF7 LAMA2 LGI1 LHX4 LHX9 LIAS LIG1 LLPH LPAR1 LPAR3 LRP4 LRP6 LRRK2 LRRN1 LRRTM3 LSAMP LYPLA2 LZTS1 MACF1 MACROD2 MAN2A1 MAP1A MAP3K13 MAP4K4 MAPK6 MAPK7 MARK2 MATN2 MBD5 MBNL1 MCF2 MDGA1 MDGA2 MECP2 MEF2A MEF2D MFSD8 MIB1 MINAR1 MMP14 MOBP MSX1 MTMR2 MTR MYCBP2 MYEF2 MYH10 MYO16 MYO5A MYT1L NAB2 NAPA NAT1 NAV2 NCAM2 NDNF NDP NDRG2 NEDD4L NEFL NELL2 NET1 NEXN NF1 NFIB NGFR NIBAN2 NINJ1 NIPBL NKD1 NLGN1 NLGN4Y NR2C2 NRBP2 NRCAM NRG1 NRG3 NRP1 NRP2 NRXN1 NTN4 NTNG1 NTRK2 NTRK3 NYAP2 OMG ONECUT2 OPA1 OPCML P2RY1 PALLD PALS1 PAM PARD3 PCDHA11 PCDHA5 PCDHAC2 PCDHB13 PCM1 PCSK2 PDGFC PFN1 PHACTR4 PIGT PIKFYVE PLAA PLAG1 PLCB1 PLK2 PLOD3 PLXDC1 PLXNA2 PLXNA4 PLXNC1 POU4F2 PPARGC1A PPFIA2 PPP1R9A PPP2R3A PRDM5 PRDM6 PRKCA PRKG1 PROM1 PROX1 PRRX1 PTCH1 PTCHD1 PTPRD PTPRG PTPRM QKI RAC2 RAPGEF2 RAPGEF5 RARB RDH13 RFX4 RGS4 RHOBTB3 RIMS2 RMP64 RND2 RNF6 ROBO1 ROBO2 RPE65 RPGRIP1L RPS6KA6 RRM1 RRN3 RUFY3 S100A6 SBF2 SCARF1 SCN2A SCN3B SCN8A SCRG1 SDK2 SEMA3D SEMA3F SEMA3G SEMA5A SEMA6A SEMA6D SHANK2 SHC3 SHOX2 SHROOM3 SIM2 SKI SLC17A8 SLC1A2 SLC39A12 SLC4A10 SLIT2 SLITRK1 SLITRK4 SMAD4 SMARCA1 SMARCC2 SNRPB SOCS2 SORL1 SOX11 SOX17 SOX3 SOX5 SPAG9 SPAST SPEN SPTBN1 SRGAP2 SSR2 SSR3 STAP1 STIL STK24 STMN2 STRN SYNJ1 SYNJ2 SYT1 TACC1 TACC2 TACC3 TAF1 TAOK2 TBC1D32 TBX3 TCF4 TENM2 TGIF2 THOC2 THOC6 TIAM1 TIAM2 TMEM106B TMEM107 TMOD2 TNC TNFRSF12A TNIK TOR1A TRAK1 TRIP11 TSKU TSPO TTBK2 TTC21B TTC8 TTL TTLL7 TWIST1 UBE3A UBE4B UFL1 UGT8 UNC13A UNC13B USP21 USP9X VLDLR VPS35 VWC2 WDR19 WRN WWP1 XAB2 ZEB1 ZEB2 ZMYND8 ZNF165 ZNF24 ZNF430 ZPR1

Column: elife-62273-supp2.xlsx-30_Synaptic_genes_CB_7dpi-All_differentially_regulated_synaptic_genes_30
Caption: SynGO enrichment analysis of the DEGs annotated to the CC GO term synapse (GO:0045202) (**Supplementary file 2**)  Synaptic genes differentially expressed during WNV-ND
Genes (29): AGRN C1QA C1QC CNTN1 DES DTNA EIF4EBP2 ELAVL1 FABP5 FCGR2B GABRA2 GLS GNB1 ITGA5 KCNMB1 MX1 MX2 MYD88 PRSS12 RPH3A SLC12A7 SLC16A3 SOS1 SRGN STAT3 STX11 SYNGR2 ZBP1 ZNF804A

Column: elife-62273-supp2.xlsx-30_Synaptic_genes_CB_7dpi-Upregulated_synaptic_genes_24
Caption: SynGO enrichment analysis of the DEGs annotated to the CC GO term synapse (GO:0045202) (**Supplementary file 2**)  Synaptic genes differentially expressed during WNV-ND
Genes (24): AGRN C1QA C1QC DES DTNA EIF4EBP2 ELAVL1 FABP5 FCGR2B GLS GNB1 ITGA5 KCNMB1 MX1 MX2 MYD88 RPH3A SLC12A7 SLC16A3 SRGN STAT3 STX11 SYNGR2 ZBP1

Column: elife-62273-supp2.xlsx-30_Synaptic_genes_CB_7dpi-Downregulated_synaptic_genes_6
Caption: SynGO enrichment analysis of the DEGs annotated to the CC GO term synapse (GO:0045202) (**Supplementary file 2**)  Synaptic genes differentially expressed during WNV-ND
Genes (5): CNTN1 GABRA2 PRSS12 SOS1 ZNF804A

Column: elife-62273-supp2.xlsx-146_Synaptic_genes_CB_9dpi-All_differentially_regulated_synaptic_genes_146
Caption: SynGO enrichment analysis of the DEGs annotated to the CC GO term synapse (GO:0045202) (**Supplementary file 2**)  Synaptic genes differentially expressed during WNV-ND
Genes (143): ACTN2 ADAM22 ADCYAP1 ADGRB3 ADORA2A ADORA2B AGRN ANXA1 APC2 APOE ARHGDIA ARPC2 BCL2L1 C1QA C1QC CADM2 CALB1 CAMK2G CANX CD3E CHRNA5 CLN8 CNKSR2 CNTN1 CNTN6 CNTNAP4 COL4A5 CORO1A CYFIP1 DES DGKI DOC2A DPYSL3 DTNA EFNA5 EGR3 EIF4EBP1 EIF4EBP2 ENAH FAM107A FARP1 FCGR2B FGF12 FLNA FRMPD4 GABBR1 GABRA2 GABRB1 GABRG1 GLS GLUL GNB1 GNRH1 GRIA1 GRIA3 GRIK1 GRM3 GRM5 HTR1E IL1RAP ITGA5 ITPR1 JAK2 KCNA2 KCND2 KCNJ10 KCNK9 KCNMB1 KCNQ3 LAMP1 LGI1 LIN7A LPAR1 LRFN5 LRP4 LRP8 LYPD6 LZTS1 MAP1B MAPK1 MBP MX1 MX2 MYD88 NPAS4 NQO1 NRG3 NRP1 NRP2 NRXN1 NSF NTNG2 OLFM3 PDLIM4 PDLIM5 PFN1 PLAT PLCB1 PLP1 POSTN PPP1R9A PRKCB PRSS12 PSD2 PSD3 PSMA3 PSMC2 RAB21 RAB3B RASGRP2 RELA RNF40 SH3KBP1 SHC3 SLC12A7 SLC16A3 SLC1A2 SLC4A7 SLC6A5 SLITRK1 SLITRK4 SNTB2 SOS1 SPARC SPARCL1 SRGN SRI SRPX2 SSPN STAC3 STAT3 STX11 SYNE1 SYNGR2 TAC1 TAMALIN TENM2 TNIK TNR UNC13B UNC13C XRN1 ZBP1

Column: elife-62273-supp2.xlsx-146_Synaptic_genes_CB_9dpi-Upregulated_synaptic_genes_67
Caption: SynGO enrichment analysis of the DEGs annotated to the CC GO term synapse (GO:0045202) (**Supplementary file 2**)  Synaptic genes differentially expressed during WNV-ND
Genes (67): ADCYAP1 ADORA2A ADORA2B AGRN ANXA1 APOE ARHGDIA ARPC2 BCL2L1 C1QA C1QC CANX CD3E CHRNA5 CLN8 CORO1A CYFIP1 DES DPYSL3 DTNA EGR3 EIF4EBP1 EIF4EBP2 FCGR2B FLNA GABBR1 GLS GLUL GNB1 IL1RAP ITGA5 JAK2 KCNMB1 LAMP1 LZTS1 MAPK1 MBP MX1 MX2 MYD88 NPAS4 NQO1 NRP1 NRP2 NTNG2 PDLIM4 PDLIM5 PFN1 PLAT PSMA3 RASGRP2 RELA RNF40 SH3KBP1 SLC12A7 SLC16A3 SNTB2 SRGN SRPX2 STAC3 STAT3 STX11 SYNGR2 TAC1 TAMALIN XRN1 ZBP1

Column: elife-62273-supp2.xlsx-146_Synaptic_genes_CB_9dpi-Downregulated_synaptic_genes_79
Caption: SynGO enrichment analysis of the DEGs annotated to the CC GO term synapse (GO:0045202) (**Supplementary file 2**)  Synaptic genes differentially expressed during WNV-ND
Genes (76): ACTN2 ADAM22 ADGRB3 APC2 CADM2 CALB1 CAMK2G CNKSR2 CNTN1 CNTN6 CNTNAP4 COL4A5 DGKI DOC2A EFNA5 ENAH FAM107A FARP1 FGF12 FRMPD4 GABRA2 GABRB1 GABRG1 GNRH1 GRIA1 GRIA3 GRIK1 GRM3 GRM5 HTR1E ITPR1 KCNA2 KCND2 KCNJ10 KCNK9 KCNQ3 LGI1 LIN7A LPAR1 LRFN5 LRP4 LRP8 LYPD6 MAP1B NRG3 NRXN1 NSF OLFM3 PLCB1 PLP1 POSTN PPP1R9A PRKCB PRSS12 PSD2 PSD3 PSMC2 RAB21 RAB3B SHC3 SLC1A2 SLC4A7 SLC6A5 SLITRK1 SLITRK4 SOS1 SPARC SPARCL1 SRI SSPN SYNE1 TENM2 TNIK TNR UNC13B UNC13C

Column: elife-62273-supp2.xlsx-86_Synaptic_genes_SpC_7dpi-All_differentially_regulated_synaptic_genes_86
Caption: SynGO enrichment analysis of the DEGs annotated to the CC GO term synapse (GO:0045202) (**Supplementary file 2**)  Synaptic genes differentially expressed during WNV-ND
Genes (85): ABHD6 ACTN1 AKAP5 ANXA1 ARPC2 BDNF C1QA C1QC CADM1 CAMK2G CAMK4 CDH15 CLN8 CNTN1 COL4A5 DES DTNA EIF4EBP2 EPHB2 FABP5 FCGR2B FGFR2 FLRT3 GABRB3 GLS GLUL GNB1 GRIN3A GRM1 GRM5 HAPLN1 HTR6 IL1RAP IQSEC3 ITGA5 KCNB1 KCNJ10 LGI1 LPAR3 LRP4 LRP6 LRRC7 LYN MBP MX1 MX2 MYD88 NAT1 NCK2 NETO1 NGFR NLGN3 NRG3 PAK2 PDZRN3 PRSS12 PSD2 PTCH1 PTK2B PTN QKI RAB8A RAPGEF4 RELA SAMD4A SEMA3F SHC3 SHISA6 SLC12A7 SLC16A3 SLC17A8 SNTB2 SRCIN1 SRGN SRI SSPN STAC3 STAT3 STX11 STX7 SYNE1 TIAM1 USP46 XRN1 ZBP1

Column: elife-62273-supp2.xlsx-86_Synaptic_genes_SpC_7dpi-Upregulated_synaptic_genes_44
Caption: SynGO enrichment analysis of the DEGs annotated to the CC GO term synapse (GO:0045202) (**Supplementary file 2**)  Synaptic genes differentially expressed during WNV-ND
Genes (44): ABHD6 ACTN1 AKAP5 ANXA1 ARPC2 BDNF C1QA C1QC CADM1 CAMK4 DES DTNA EIF4EBP2 EPHB2 FABP5 FCGR2B GLS GLUL GNB1 IL1RAP ITGA5 LYN MX1 MX2 MYD88 NAT1 NCK2 NGFR PAK2 PTK2B RAB8A RELA SAMD4A SEMA3F SLC12A7 SLC16A3 SNTB2 SRGN STAC3 STAT3 STX11 STX7 XRN1 ZBP1

Column: elife-62273-supp2.xlsx-86_Synaptic_genes_SpC_7dpi-Downregulated_synaptic_genes_42
Caption: SynGO enrichment analysis of the DEGs annotated to the CC GO term synapse (GO:0045202) (**Supplementary file 2**)  Synaptic genes differentially expressed during WNV-ND
Genes (41): CAMK2G CDH15 CLN8 CNTN1 COL4A5 FGFR2 FLRT3 GABRB3 GRIN3A GRM1 GRM5 HAPLN1 HTR6 IQSEC3 KCNB1 KCNJ10 LGI1 LPAR3 LRP4 LRP6 LRRC7 MBP NETO1 NLGN3 NRG3 PDZRN3 PRSS12 PSD2 PTCH1 PTN QKI RAPGEF4 SHC3 SHISA6 SLC17A8 SRCIN1 SRI SSPN SYNE1 TIAM1 USP46

Column: elife-62273-supp2.xlsx-383_Synaptic_genes_SpC_9dpi-All_differentially_regulated_synaptic_genes_383
Caption: SynGO enrichment analysis of the DEGs annotated to the CC GO term synapse (GO:0045202) (**Supplementary file 2**)  Synaptic genes differentially expressed during WNV-ND
Genes (382): AAK1 ABHD6 ABI2 ADAM10 ADAM22 ADAM23 ADCY1 ADD3 ADGRB3 ADGRL3 ADGRV1 ADORA2A ADORA2B AKAP12 ANK2 ANK3 ANKS1B ANXA1 APBA3 APBB2 APH1A APOE APP ARF1 ARFGEF2 ARHGAP22 ARHGAP32 ARHGDIA ARPC2 ATP1A2 ATP2B1 ATP2B2 ATP2B4 BACE1 BCAS1 BCL11A BCL2L1 BCR BDNF BLOC1S6 BLVRB BMPR2 BTBD8 C1QA C1QC C1QL1 CACNA1B CACNA1D CACNB4 CADM1 CADM2 CADPS CALCA CAMK2G CAPRIN1 CARTPT CBLN3 CDH13 CDH15 CDH2 CDH8 CDKL5 CEP112 CHRM3 CHRNB1 CLCN4 CLCN5 CLN3 CLN8 CLTC CNKSR2 CNP CNTN1 CNTN6 CNTNAP1 CNTNAP4 COL4A5 COPS4 CORO1A CPEB3 CPEB4 CRH CRIPT CTBP2 CTNNA2 CTTNBP2 CXADR CYFIP2 DAB1 DCC DES DGKB DGKE DGKI DLG1 DLGAP2 DLGAP4 DNM1L DNM2 DNM3 DNMBP DOCK10 DTNA EFNB1 EGFR EGR3 EIF2S1 EIF3A EIF4B EIF4EBP1 EIF4EBP2 ELAVL1 EMB ENAH EPB41L3 EPHA1 EPHA4 EPHB2 ERBB4 ERC2 ETV5 EXOC4 F2R FARP1 FBXO45 FCGR2B FGF12 FGFR2 FLNA FLRT2 FLRT3 FRRS1L FXR1 FZD3 GABBR1 GABBR2 GABRA5 GABRB1 GABRB3 GAD1 GHSR GJC1 GLG1 GLS GLUD1 GLUL GNAI2 GNB1 GNRH1 GOPC GRIA1 GRIA2 GRIA3 GRIA4 GRIK1 GRIK2 GRIN2B GRIN3A GRIP1 GRK2 GRM1 GRM5 GSK3B GUCY1A1 HAPLN1 HCLS1 HIP1 HNRNPR HOMER1 HSPA8 HTR1A HTR2C ICA1 IL1RAP IL1RAPL1 INPP4A INSYN2A IQSEC3 ITGA2 ITGA3 ITGA5 ITGA8 ITPR1 KCNA1 KCNA2 KCND2 KCND3 KCNJ10 KCNK1 KCNMA1 KCNMB1 KCNQ3 KIF1B KPNA1 LAMA2 LAMA5 LAMP1 LGI1 LIN7A LPAR1 LPAR3 LRP4 LRP6 LRRC1 LRRC7 LRRK2 LRRTM3 LYN LZTS1 MAP1A MAPK1 MAPK8 MBP MDGA1 MECP2 MIB1 MKLN1 MPDZ MTMR2 MX1 MX2 MYD88 MYH10 MYO5A NAPA NCSTN NEDD4 NEFL NET1 NETO1 NEU1 NF1 NGFR NLGN1 NLGN3 NLGN4Y NMNAT2 NPTX2 NQO1 NRCAM NRG1 NRG3 NRP1 NRP2 NRXN1 NSF NTNG1 NTRK2 NTRK3 P2RX4 P2RY1 PAFAH1B1 PAK2 PALMD PCDHB13 PDE7B PDLIM4 PFN1 PGS1 PI4K2A PJA2 PKP4 PLAA PLCB1 PLCB4 PNOC POSTN PPFIA2 PPFIBP2 PPP1R9A PPP2CA PRKCB PRSS12 PSD2 PSD3 PSEN1 PSMC2 PTCH1 PTK2 PTK2B PTN PTPRD PTPRZ1 PURA QKI RAB12 RAB35 RAB3B RAPGEF2 RAPGEF4 RELA RGS7BP RIMBP2 RIMS2 RNF40 RPH3A RPS27 RPS6KB1 RTN4 SAMD4A SCN2A SDK2 SEMA3F SHANK2 SHC3 SHISA6 SLC12A6 SLC12A7 SLC16A3 SLC17A6 SLC17A8 SLC18A2 SLC1A1 SLC1A2 SLC1A4 SLC4A10 SLC5A7 SLC6A6 SLC8A1 SLITRK1 SLITRK4 SNAP25 SNAP29 SNCAIP SNTB2 SPARC SPARCL1 SPTBN1 SRGAP2 SRGN SRI SRPX2 SSH1 SSPN STAC3 STAT3 STON2 STRN STRN4 STX10 STX11 STX7 STXBP5L SV2B SYNE1 SYNGR2 SYNJ1 SYNJ2 SYNJ2BP SYNPO SYT1 SYT11 SYT12 SYT13 SYT6 TAMALIN TENM2 TIAM1 TIAM2 TMED9 TMOD2 TMUB1 TNIK TNR TOR1A UBE2I UNC13A UNC13B UNC13C USP14 USP46 USP8 UTRN VPS35 VWC2 WFS1 XRN1 YES1 ZBP1 ZDHHC17 ZMYND8 ZNRF1

Column: elife-62273-supp2.xlsx-383_Synaptic_genes_SpC_9dpi-Upregulated_synaptic_genes_109
Caption: SynGO enrichment analysis of the DEGs annotated to the CC GO term synapse (GO:0045202) (**Supplementary file 2**)  Synaptic genes differentially expressed during WNV-ND
Genes (109): ABHD6 ADORA2A ADORA2B ANXA1 APBA3 APH1A APOE ARF1 ARHGDIA ARPC2 BCL2L1 BDNF BLVRB C1QA C1QC C1QL1 CARTPT CBLN3 CHRNB1 CLN3 CLN8 CORO1A CRH DES DLGAP4 DNM2 DTNA EFNB1 EGR3 EIF4EBP1 EIF4EBP2 ELAVL1 EPHA1 EPHB2 F2R FCGR2B FLNA GABBR1 GJC1 GLS GLUL GNAI2 GNB1 GRK2 HTR1A IL1RAP ITGA3 ITGA5 KCNMB1 LAMA5 LYN LZTS1 MAPK1 MDGA1 MECP2 MX1 MX2 MYD88 NAPA NCSTN NEU1 NGFR NPTX2 NQO1 NRP1 NRP2 P2RX4 PAFAH1B1 PAK2 PDLIM4 PFN1 PGS1 PI4K2A PNOC PTK2B RAB35 RELA RNF40 RPH3A SAMD4A SDK2 SEMA3F SLC12A7 SLC16A3 SLC1A4 SLC6A6 SNAP29 SNTB2 SRGN SRPX2 SSH1 STAC3 STAT3 STRN4 STX10 STX11 STX7 SYNGR2 SYNPO TAMALIN TMED9 TMUB1 TOR1A UBE2I VWC2 WFS1 XRN1 ZBP1 ZNRF1

Column: elife-62273-supp2.xlsx-383_Synaptic_genes_SpC_9dpi-Downregulated_synaptic_genes_274
Caption: SynGO enrichment analysis of the DEGs annotated to the CC GO term synapse (GO:0045202) (**Supplementary file 2**)  Synaptic genes differentially expressed during WNV-ND
Genes (273): AAK1 ABI2 ADAM10 ADAM22 ADAM23 ADCY1 ADD3 ADGRB3 ADGRL3 ADGRV1 AKAP12 ANK2 ANK3 ANKS1B APBB2 APP ARFGEF2 ARHGAP22 ARHGAP32 ATP1A2 ATP2B1 ATP2B2 ATP2B4 BACE1 BCAS1 BCL11A BCR BLOC1S6 BMPR2 BTBD8 CACNA1B CACNA1D CACNB4 CADM1 CADM2 CADPS CALCA CAMK2G CAPRIN1 CDH13 CDH15 CDH2 CDH8 CDKL5 CEP112 CHRM3 CLCN4 CLCN5 CLTC CNKSR2 CNP CNTN1 CNTN6 CNTNAP1 CNTNAP4 COL4A5 COPS4 CPEB3 CPEB4 CRIPT CTBP2 CTNNA2 CTTNBP2 CXADR CYFIP2 DAB1 DCC DGKB DGKE DGKI DLG1 DLGAP2 DNM1L DNM3 DNMBP DOCK10 EGFR EIF2S1 EIF3A EIF4B EMB ENAH EPB41L3 EPHA4 ERBB4 ERC2 ETV5 EXOC4 FARP1 FBXO45 FGF12 FGFR2 FLRT2 FLRT3 FRRS1L FXR1 FZD3 GABBR2 GABRA5 GABRB1 GABRB3 GAD1 GHSR GLG1 GLUD1 GNRH1 GOPC GRIA1 GRIA2 GRIA3 GRIA4 GRIK1 GRIK2 GRIN2B GRIN3A GRIP1 GRM1 GRM5 GSK3B GUCY1A1 HAPLN1 HCLS1 HIP1 HNRNPR HOMER1 HSPA8 HTR2C ICA1 IL1RAPL1 INPP4A INSYN2A IQSEC3 ITGA2 ITGA8 ITPR1 KCNA1 KCNA2 KCND2 KCND3 KCNJ10 KCNK1 KCNMA1 KCNQ3 KIF1B KPNA1 LAMA2 LAMP1 LGI1 LIN7A LPAR1 LPAR3 LRP4 LRP6 LRRC1 LRRC7 LRRK2 LRRTM3 MAP1A MAPK8 MBP MIB1 MKLN1 MPDZ MTMR2 MYH10 MYO5A NEDD4 NEFL NET1 NETO1 NF1 NLGN1 NLGN3 NLGN4Y NMNAT2 NRCAM NRG1 NRG3 NRXN1 NSF NTNG1 NTRK2 NTRK3 P2RY1 PALMD PCDHB13 PDE7B PJA2 PKP4 PLAA PLCB1 PLCB4 POSTN PPFIA2 PPFIBP2 PPP1R9A PPP2CA PRKCB PRSS12 PSD2 PSD3 PSEN1 PSMC2 PTCH1 PTK2 PTN PTPRD PTPRZ1 PURA QKI RAB12 RAB3B RAPGEF2 RAPGEF4 RGS7BP RIMBP2 RIMS2 RPS27 RPS6KB1 RTN4 SCN2A SHANK2 SHC3 SHISA6 SLC12A6 SLC17A6 SLC17A8 SLC18A2 SLC1A1 SLC1A2 SLC4A10 SLC5A7 SLC8A1 SLITRK1 SLITRK4 SNAP25 SNCAIP SPARC SPARCL1 SPTBN1 SRGAP2 SRI SSPN STON2 STRN STXBP5L SV2B SYNE1 SYNJ1 SYNJ2 SYNJ2BP SYT1 SYT11 SYT12 SYT13 SYT6 TENM2 TIAM1 TIAM2 TMOD2 TNIK TNR UNC13A UNC13B UNC13C USP14 USP46 USP8 UTRN VPS35 YES1 ZDHHC17 ZMYND8

Column: elife-62273-supp7.xlsx-SpC_9dpi-36_common_elements_in_SpC_179-Immune-Neural-Pleiotropic-genes_and_SpC_383-Synaptic_genes
Caption: immune-neural-synaptic pleiotropic DEGs, of which 19 were upregulated and 17 were downregulated (Figure 9b; **Supplementary file 7**)  Immune-neural-synaptic pleiotropic genes
Genes (36): ADAM10 ANXA1 APP ARF1 BCR C1QA CYFIP2 DNM2 DOCK10 EFNB1 FCGR2B FGFR2 FLNA FZD3 HCLS1 ITGA3 LRRC7 LYN MAPK1 NCSTN NEDD4 P2RX4 PAFAH1B1 PAK2 PSEN1 PTK2 PTK2B PTN PTPRZ1 PURA RAB35 RELA RTN4 SNAP25 STAT3 ZBP1

Column: elife-62273-supp7.xlsx-SpC_9dpi-19_common_elements_in_SpC_179-Immune-Neural-Pleiotropic-genes_and_SpC-9_Synaptic-UP
Caption: immune-neural-synaptic pleiotropic DEGs, of which 19 were upregulated and 17 were downregulated (Figure 9b; **Supplementary file 7**)  Immune-neural-synaptic pleiotropic genes
Genes (19): ANXA1 ARF1 C1QA DNM2 EFNB1 FCGR2B FLNA ITGA3 LYN MAPK1 NCSTN P2RX4 PAFAH1B1 PAK2 PTK2B RAB35 RELA STAT3 ZBP1

Column: elife-62273-supp7.xlsx-SpC_9dpi-17_common_elements_in_SpC_179-Immune-Neural-Pleiotropic-genes_and_SpC-9_Synaptic-DOWN
Caption: immune-neural-synaptic pleiotropic DEGs, of which 19 were upregulated and 17 were downregulated (Figure 9b; **Supplementary file 7**)  Immune-neural-synaptic pleiotropic genes
Genes (17): ADAM10 APP BCR CYFIP2 DOCK10 FGFR2 FZD3 HCLS1 LRRC7 NEDD4 PSEN1 PTK2 PTN PTPRZ1 PURA RTN4 SNAP25
